Paper: PMC11219798
Source: Rummagene, which extracts columns of genes from supplementary tables. Genes are given as human symbols even where the study used another organism, and not in the table's order.

Column: Table1.XLSX-Loadings-ensembl_gene_id
Genes (84): ADCY4, ADM5, AFF1, ALDH1A1, ALK, ALPL, AMPD2, APOD, BIN1, BMP7, C16orf95, C17orf67, CBX1, CC2D1A, CCDC3, CENPQ, CEP83, CFAP61, CHRNA2, CLU, COX7B, CR1L, CRX, DDB2, DNAH17, DPP6, EAF2, ECSCR, ELMO1, ERICH2, ETV6, EVC2, FMNL3, FYN, GALNTL6, GFAP, GPAT2, GRB2, GRIN2B, HSD17B14, HSPA8, ITGA2B, KCNJ16, KCNMB3, KIF5A, KIF5C, LDHB, LRRC2, LRRIQ1, MATN3, MB21D2, MLF2, MPV17L2, NDUFV1, NELL1, NUCLEOLIN, NUDT17, PHF19, PLP1, PTMS, PTPRF, RASGEF1B, RLN2, RPL35, RPL35A, SAMD12, SLC30A7, SLC6A12, SLC6A9, SMAD6, SMCHD1, SNAP25, SPP1, STXBP1, TAC3, TENM2, TMEM116, TPRG1L, UGT8, UMAD1, UQCR10, YBX2, ZNF774, ZSCAN16

Column: Table1.XLSX-Loadings-hgnc_symbol
Genes (124): ADCY4, ADM5, AFF1, ALDH1A1, ALK, ALPL, AMPD2, APH1B, APOD, ARHGAP42, BIN1, BMP7, BTN2A1, C16orf95, C17orf67, CA10, CASP9, CBX1, CC2D1A, CCDC3, CDH1, CENPQ, CEP83, CFAP61, CHRNA2, CLU, CMTR2, COMMD9, COX7B, CR1L, CRHBP, CRX, DBN1, DDB2, DNAH17, DPP6, DYNLT2, EAF2, ECSCR, ELMO1, EN1, ERICH2, ESRRG, ETV6, EVC2, FAP, FMNL3, FYN, GALNTL6, GBX2, GDF10, GFAP, GLO1, GPAT2, GPR4, GRB2, GRIN2B, HLTF, HSD17B14, HSPA8, ITGA2B, KCNJ16, KCNMB3, KIF5A, KIF5C, LDHB, LGR6, LRRC2, LRRIQ1, LYPLA1, MARK4, MATN3, MB21D2, MLF2, MPV17L2, NDUFV1, NELL1, NUCLEOLIN, NUDT17, PHF19, PKN3, PLP1, PRKAG2, PTMS, PTPRF, RASGEF1B, RLN2, RNF213, RPL35, RPL35A, RPSA2, SAMD12, SCLT1, SH3RF1, SLC30A7, SLC6A12, SLC6A9, SMAD6, SMCHD1, SNAP25, SPP1, STXBP1, TAC3, TEK, TENM2, TMEM116, TPM1, TPRG1L, TRIAP1, TSLIG3A, UBE2D2, UGT8, UMAD1, UQCR10, USP19, VAX1, VSNL1, WDR19, YBX2, ZNF117, ZNF300, ZNF419, ZNF774, ZSCAN16
